Paper: PMC11877929
Source: Rummagene, which extracts columns of genes from supplementary tables. Genes are given as human symbols even where the study used another organism, and not in the table's order.

Column: 12964_2025_2064_MOESM2_ESM.docx-0-Target
Genes (8): AKT1, EGFR, ERBB2, ERBB3, GAPDH, MAPK1, MAPK3, RAB27A
